Source: Rummagene, which extracts columns of genes from supplementary tables. Genes are given as human symbols even where the study used another organism, and not in the table's order.

Genes (7): ACVR1 ATRX BRAF NF1 PDGFRA PIK3CA TP53
Column: crt-2020-694.nxml--Unnamed_0
Caption: Comparisons with published mutational profiles are summarized in **Table 2**  Mutational profiles of adult patients with DMGPopulationATRXACVR1BRAFNF1PDGFRAPIK3CATP53

Paper: PMC8053865
